Paper: PMC10127307
Gene lists read by software from the paper's tables and supplementary files (Rummagene). Names were converted to human gene symbols, whatever the organism studied; row order is not kept.

Column: 12915_2023_1595_MOESM3_ESM.xlsx-S_Data2-ensembl_gene_id
Caption: out from training set, Fig. 1a. Thus, we were able to often correctly detect TP5**3**  Additional file 3: Supplementary Data 1. TCGA TP53 Phenocopy scores. Supplementary Data 2. Gene coefficients. Supplementary Data 3. PCAWG TP53 Phenocopy scores. Supplementary Data 4. Prioritization scores. Supplementary Data 5. USP28/ATM fitness effect. Supplementary Data 6. Cell lines TP53 Phenocopy score
Genes (203): INPP1 MAFF TMEM9B FADD CYFIP2 PLEKHH1 SP140L FAM89A MAP2K4 PLPP5 FAM81A VPS54 SHISA9 CAMTA2 AP5Z1 SPAG7 HERPUD2 DYNC1I2 SLC44A5 CAMK4 MLEC RALA CD83 DCTD PRDM15 GPHN LIPG GHR SNX1 TPD52L2 GET4 CFAP20DC ALG1 BBS12 BAX EIF2AK1 MIIP MARS1 PHPT1 ZFYVE28 ABCB7 AEN RUMY1 TRIAP1 APEH SYCE2 UBTF HINFP FTL IKZF2 GHDC SIAE TBC1D12 CNDP2 RECK MCCC1 PAPLN RELL1 RPL22L1 TRMT9B LTO1 GFPT2 CPEB2 INPP5F STAG3 NRIP2 LAS1L GTPBP4 DNAH17 GMPPB CDC123 ZNF256 SOAT1 ECI1 TYMS SMYD3 BCL2 RPS27L EML2 ELOA PHLDA3 PITRM1 KIF27 CAMKK1 IGDCC4 C1orf198 JOSD1 RAB31 INTU PILRA CDKN1B EIF3B DUT GTF2F1 PPP2R5A OSGIN2 NKAP RASIP1 ZPR1 RASGRP2 DEDD FDXR UBE2D3 H2BC18 SMG5 MMD GGPS1 JMJD6 TBC1D31 FAM13B RHCE PSMC2 CCDC157 HARS1 KCNJ11 RIPK2 RPS16 WDR7 SLC18B1 TRIM13 HIGD1A MAD2L2 SNRNP35 CA5B TSEN15 IRAK1 NAA60 DDB2 EPG5 GADD45A SESN1 HGS ALG3 VAV3 ELF2 CDKN1A SYCP2 LZIC SHC3 RGS2 SLC2A12 PDE4D GABPA RNF212 PGRMC2 RRM2B NAF1 NDUFC1 CRTC2 BRI3 YTHDC2 MBLAC2 CTC1 MEI1 SHPK RPS21 G6PC3 PTCD2 RNF26 WDR3 ZFYVE21 ZNF597 TNFRSF10B RPS6KC1 DRG2 LIN54 POLH FCMR OPTN AIDA PEX14 TJAP1 ZNF396 PCBD2 AGAP1 HNRNPA3 SC5D PTGR3 XPC KDM6A IER5 COP1 TNFRSF10C RUMY2 IDI1 ZNF236 JMJD8 MORC2 DHRS13 ZMAT3 RELA B3GNT7 TXNDC15 LIG1 SLC35A2 TTC19 SYNGR3 ARAP3 KCNE4 SLC25A33 NFIL3 TADA2B INTS8

Column: 12915_2023_1595_MOESM3_ESM.xlsx-S_Data2-external_gene_name
Genes (204): GHDC MARS1 AP5Z1 PTCD2 SYCP2 RHCE WDR3 NDUFC1 ZNF256 HINFP MORC2 FTL TJAP1 SLC35A2 MAP2K4 LIN54 TNFRSF10B DHRS13 RUMY1 PDE4D ARAP3 TNFRSF10C MEI1 WDR7 NRIP2 RASGRP2 PLPP5 BRI3 LTO1 STAG3 CA5B DUT INTU RPS27L BAX ZNF236 TRIM13 INPP1 LIG1 MLEC ZFYVE28 CAMKK1 PLEKHH1 CYFIP2 RPL22L1 XPC CDKN1A CAMK4 GADD45A ABCB7 B3GNT7 BCL2 SLC18B1 IDI1 SESN1 VPS54 RPS16 SPAG7 CCDC157 TSEN15 HARS1 PAPLN GABPA RNF212 ALG1 SMG5 SLC25A33 SOAT1 EIF2AK1 HIGD1A FADD RNF26 RGS2 ZNF396 PITRM1 IGDCC4 JMJD6 ALG3 MMD OPTN POLH INPP5F SP140L ELF2 CPEB2 SYNGR3 PSMC2 APEH AEN DYNC1I2 UBTF TADA2B DDB2 LZIC JOSD1 FCMR FDXR RIPK2 PGRMC2 C1orf198 RRM2B RUMY2 TTC19 OSGIN2 H2BC18 GTPBP4 TBC1D31 SHPK KIF27 ZFYVE21 CTC1 PTGR3 VAV3 SMYD3 SHC3 SHISA9 DEDD ELOA EIF3B HGS NKAP PCBD2 FAM81A PRDM15 YTHDC2 TBC1D12 CAMTA2 SNRNP35 KCNJ11 ZMAT3 GGPS1 RASIP1 ZNF597 ZPR1 KDM6A G6PC3 PHLDA3 RALA GTF2F1 SLC44A5 NAF1 DCTD TRIAP1 RAB31 PHPT1 MBLAC2 TYMS UBE2D3 RPS6KC1 EPG5 LIPG INTS8 HNRNPA3 EML2 CD83 HERPUD2 GPHN DNAH17 RPS21 TRMT9B KCNE4 CDC123 CFAP20DC PILRA RECK SIAE SYCE2 IER5 SCNM1 MCCC1 IRAK1 AIDA JMJD8 AGAP1 PPP2R5A IKZF2 TMEM9B TPD52L2 FAM13B PEX14 DRG2 CDKN1B MIIP TXNDC15 MAD2L2 CNDP2 RELA GFPT2 ECI1 NAA60 GMPPB GHR SLC2A12 CRTC2 NFIL3 COP1 RELL1 MAFF LAS1L SC5D FAM89A SNX1 GET4 BBS12

Column: 12915_2023_1595_MOESM3_ESM.xlsx-S_Data5-Gene
Genes (23): SLC35F2 C11orf65 HTR3B HTR3A ZW10 ZBTB16 NPAT USP28 POGLUT3 MDM2 TTC12 NNMT CUL5 MDM4 ANKK1 ACAT1 EXPH5 TMPRSS5 TP53 CLDN25 DRD2 ATM RAB39A

Column: 12915_2023_1595_MOESM3_ESM.xlsx-S_Data5-labelled
Genes (5): ATM MDM4 USP28 MDM2 TP53
